Source: Rummagene, which extracts columns of genes from supplementary tables. Genes are given as human symbols even where the study used another organism, and not in the table's order.

Genes (24): MUC5B, EMSY, SLC30A8, RAD50, TLR4, FBXO11, IL2RB, NPSR1, SMAD3, MBL2, CTNNA3, PDE4D, GSDMB, CD14, SLC22A5, MSH6, IL1A, GSDMA, IL18R1, TSBP1, TNF, IL10, IKZF4, RORA
Column: pone.0132551.s007.docx-0-Gene
Caption: of OM (risk minor allele G, OR = 1.33, P = .003) (Table 1, **S4 Table**)  Genotyping results for candidate gene study in the Finnish index cohort of 624 affected children and 778 healthy controls.(DOCX)  Click here for additional data file

Genes (28): SLC22A5, IL2RB, MBL2, IL10, CDK2, TNF, GSDMA, PYHIN1, RAD50, IKZF4, TSBP1, TLR4, GSDMB, SMAD3, CD14, SMAD2, CTNNA3, ORMDL3, FBXO11, RORA, IL1A, EMSY, MUC5B, PDE4D, SLC30A8, NPSR1, PKDCC, IL18R1
Column: pone.0132551.s004.docx-0-Gene
Caption: in previous GWAS studies. We selected 53 SNPs in 35 genes for this analysis (**S1 Table**)  Single nucleotide polymorphisms studied in candidate gene study in Finnish index cohort of 624 children with RAOM and/or COME.(DOCX)  Click here for additional data file

Paper: PMC4503307
